Paper: PMC3605427
Source: Rummagene, which extracts columns of genes from supplementary tables. Genes are given as human symbols even where the study used another organism, and not in the table's order.

Column: pone.0055037.pdf-2-Unnamed_4; pone.0055037.s001.pdf-1-Gene
Caption: or loss of copy number in the tumor, or by loss of heterozygosity (see **File S1**)  Methods and results of analysis of somatic variations. (PDF)  Click here for additional data file
Genes (5): ADIRF BMPR1A DNAH14 MMRN2 SNCG
